Source: Rummagene, which extracts columns of genes from supplementary tables. Genes are given as human symbols even where the study used another organism, and not in the table's order.

Genes (199): ABCC3, ABLIM1, ACE, ACSS2, ACTMAP, ADGRA2, ADGRL1, ADSS1, AHDC1, AHR, AKR1B1, ALDH1A1, ALDH2, ALDH6A1, APCDD1L, ARHGAP20, ARSD, B3GNT9, BABAM2, BBS1, BCAM, BCAS3, BCL2L11, BMX, BTG2, CA11, CABLES1, CAVIN2, CCDC80, CEBPD, CEP68, CHD4, CHD6, CLU, CMTM3, CNOT6L, CPD, CREBBP, CREBRF, CRTAC1, CTSF, CUBN, CUX1, CXCL16, CYP27A1, DELE1, DKK2, DLL4, DNAJB4, DOCK9, EEF2K, EFNA1, EIF3L, ELK4, EMP2, EPB41L5, ETS2, FAM117A, FAM117B, FAM124A, FAM171A2, FAM43A, FAM78A, FAT4, FBLN5, FBN1, FILIP1L, FMO2, FOXC1, FYCO1, FZD8, GAA, GALNT15, GAS6, GMPR, GPX3, GTF2IRD2, H3C7, H6PD, HAPLN3, HDAC5, HGSNAT, HIP1, HSD17B11, ICAM1, IGF2R, IL3RA, ITGA10, JUP, KALRN, KCNMA1, KDM5B, KLK10, LAMA2, LAPTM4B, LDB2, LOC105369669, LRP1, LRP5, LTA4H, LTBP1, LTBP3, LTBP4, LY75-CD302, MAGED4, MANEAL, MANSC1, MCHR1, MDK, MED12, MFAP2, MGP, MLYCD, MPDZ, MRC2, MRTFB, MYRIP, NALF1, NCOA1, NFAT5, NFKBIA, NID1, NOP53, NPAT, NPR1, ORAI2, ORAI3, PAN3, PATZ1, PCDHB14, PDK2, PDK4, PEPD, PHF14, PIK3C2B, PINK1, PITPNC1, PLD1, PNPLA2, POLR1A, PPP1R3B, PREX2, PRICKLE2, PRKCH, PSMB9, PTGFRN, PTGS1, PTPRB, RALGAPA2, RNF214, RPL28, RPL37, RPS23, RTKN, RUNX1T1, SALL2, SCUBE3, SEMA6C, SETBP1, SHROOM4, SIK2, SLC41A3, SLC44A5, SLCO2A1, SNED1, SOX18, SRPX, ST6GAL1, SULT1E1, TCEA2, TCF4, TCN2, TCP11L2, TESK2, TFPI, THSD7A, TIMP2, TIPE1, TM4SF1, TMCC3, TMEM204, TMEM205, TNFRSF1B, TNRC6C, TPCN1, TPPP3, TTC28, TXNIP, VWF, WWC3, ZDHHC14, ZER1, ZFP36L2, ZNF318, ZNF362, ZNF521, ZNF608, ZSWIM8, ZXDA
Column: DataSheet2.XLSX-Gene_lists_X-rays-X-rays_2
Caption: enrichment analysis revealed that, 1 day after exposure to a single X-ray dose of **2**  Click here for additional data file

Genes (139): ABCA12, ACER2, ACTA2, AK5, ANKRD29, ANTXR1, ANXA4, APLN, APLP1, APOBEC3C, APOD, ARHGAP42, ARHGEF28, ARVCF, ASCC3, BCL2L1, BMP5, BTG2, C11orf97, CACNG7, CALCRL, CCL1, CCN1, CCNG1, CD34, CDH13, CDIP1, CDKN1A, CES2, CFAP54, CMBL, CREBRF, CROT, CTAGE9, CXCR4, CYFIP2, CYTL1, DDB2, DGKA, DMD, DOCK6, DPYSL4, DYSF, EIF2B2, ELAPOR2, ELOVL2, EPHA2, EPHA4, FAM167B, FAM43A, FAS, FBXL20, FDXR, FLRT2, GAL3ST4, GASK1B, GDF15, GOLGA6L22, H2BW2, H4C6, HDAC5, HECW2, HMOX1, ICAM1, IL15, INSR, ITGA10, ITGA2, JUP, KCNK6, KCNS2, KDM5B, KRT84, LAMB2, MACF1, MAMDC2, MAP2, MDM2, MERTK, MYO6, NADSYN1, NFATC2, NRG1, NTN4, NUAK1, OMG, OR10H5, OR5AU1, ORAI3, PARM1, PCDH10, PDGFB, PHLDA3, PLK2, PLK3, PLXNA2, PLXNA3, PLXNB1, PLXNB2, PNRC2, PPM1D, PPP1R17, PTCHD4, PXDN, RASSF2, RELN, REV3L, RGCC, SESN1, SESN2, SLC12A2, SLC30A1, SLC7A7, SLC9A1, SPATA18, STING1, SULF2, TANC1, TM4SF18, TM7SF2, TMEM217, TMEM31, TNFRSF10C, TNFSF4, TP53INP1, TP53INP2, TRIM38, UNC5B, UPP1, UTRN, VASH1, VPS13C, VWCE, XPC, ZER1, ZFYVE1, ZMAT3, ZNF280D, ZNF732
Column: DataSheet2.XLSX-Gene_lists_X-rays-X-rays_3
Caption: enrichment analysis revealed that, 1 day after exposure to a single X-ray dose of **2**  Click here for additional data file

Genes (171): ABI3, ADAMTS4, ADK, AK4, ALCAM, ANKRD1, ANLN, AP1M1, ARHGEF26, AURKA, AXL, BASP1, BST1, C11orf91, C19orf33, C20orf144, CARD11, CCBE1, CCDC167, CCDC190, CCNA1, CCNA2, CCNB1, CD34, CD44, CDC20, CDC45, CDC6, CDCA8, CDKN3, CENPI, CEP55, CKAP2L, CKS2, CLCN4, CLMB, CMC2, CMSS1, COL25A1, CPA4, CXCR4, DAW1, DCAF13, DCBLD2, DEPP1, DHCR24, DIAPH3, DLGAP5, DNAJC1, DTL, DTYMK, ECI2, EFHD2, EGFR, FAM111B, FGF5, FGL2, FOXA1, FOXM1, FSTL3, GLIPR1, H2AZ1, H2BC9, HJURP, HMGA2, HSPH1, IFI27, IFI6, IGFBP1, IGFBP3, IL33R, KIF18B, KIT, KLF2, KNSTRN, KRT7, LGALS1, LOX, LPXN, LYPD1, LYVE1, MAD2L1, MATN3, MCM2, MCM4, MCM5, MCM7, MEST, MGARP, MLEC, MLLT11, MRTO4, MYBL2, NCAPG, NCAPH, NCEH1, NDC1, NEGR1, NHERF2, NIPAL1, NR2F1, OAS1, OGFRL1, ORC1, P2RY2, PARM1, PIMREG, PKP2, PLAT, PLAU, PLCB2, PLK1, PLOD2, POLA2, PRAMEF10, PRR11, PSAT1, PVR, RASGRP3, RFC4, RNF121, RUVBL2, S100A3, SEMA3A, SEMA3C, SEMA3D, SERPIND1, SESN3, SIX2, SKA3, SLC16A3, SLC25A19, SLC7A5, SPAAR, SPAG5, SPC24, STC2, STIL, STX11, SULF2, SULT1B1, SUV39H1, TAGLN, TBC1D2, TFRC, TGFB2, TGFBI, THBD, TK1, TMEM171, TMTC3, TNFRSF21, TNFSF10, TNFSF4, TPX2, TRNP1, TSPAN13, TSPAN18, TUBB6, UBASH3B, UBE2S, UBE2T, UGDH, UHRF1, UPP1, USP18, UXS1, VCAN, VSIG1, ZNF185, ZNF280D
Column: DataSheet2.XLSX-Gene_lists_X-rays-X-rays_4
Caption: enrichment analysis revealed that, 1 day after exposure to a single X-ray dose of **2**  Click here for additional data file

Genes (28): ACO1, AP1G1, ATP6V1B2, CAD, CAV1, CDH2, CHD4, COL4A1, CTNNB1, EPRS1, FASN, GMPS, GPX1, GSTP1, HSPG2, IGF2R, LAMB1, LSM12, MBOAT7, ME2, PFN1, PLCB3, PSMB6, PTPN1, SMC3, TGFB1I1, TLN1, VWF
Column: DataSheet4.XLSX-1_day_X-rays-Molecules
Caption: FLNC, PTPN1, and CAV1; Figure 6 and in cell-cell adhesion, including integrin signaling (PFN1, ARF**4**)  Click here for additional data file

Paper: PMC5622284 (part 3 of 3)
